Gene lists read by software from the paper's tables and supplementary files (Rummagene). Names were converted to human gene symbols, whatever the organism studied; row order is not kept.

Genes (395): ABCA4 ABCA9 ABCC4 ADAM15 ADAMTSL3 ADAP1 ADAT3 ADCK1 ADCY4 ADCY7 ADGRA2 ADGRL1 AFAP1L2 AK4 AKAP13 ALPL ANGPT1 ANO1 ANO4 APOA1 AQP11 ARHGAP12 ARHGAP22 ARHGAP24 ARHGAP25 ARHGEF17 ARHGEF28 ARHGEF4 ASCL2 ASPH ATF6B ATP1A1 ATP6V0A1 ATP6V0A4 ATXN1 B3GNT2 BABAM2 BHMT2 BLVRA BMP1 BRAT1 BST1 BST2 C2orf69 C3orf52 C6orf47 C8orf34 CACNA1C CAMK2B CARD11 CARD9 CASZ1 CAVIN2 CCL26 CCNY CCT7 CD248 CD81 CDC42EP5 CDCP1 CDH3 CDKN1B CELF2 CEMIP CFAP74 CHCHD6 CHD5 CHD6 CHL1 CLDN11 CMIP CMKLR2 CNTN1 COL4A1 COL4A2 COL5A1 COL6A3 COL7A1 COLEC11 COLGALT2 CTBP2 CTSK CXCL12 CYB561 CYP11A1 CYP1B1 CYP26B1 CYSTM1 DAPK1 DAPP1 DBN1 DCHS1 DCLK1 DDR1 DDX10 DDX5 DENND5A DIO2 DKK3 DLC1 DLL1 DNAH2 DOCK1 DOK6 E2F4 EEF1G EEF2K EFHD1 EGFR EHD1 ELAPOR1 EML4 EMX2 ENC1 ENPP6 EPB41L2 EPHB2 EPN2 ERAL1 ESR1 FAM107B FAM124A FAM20A FAM20B FAR2 FARP1 FBLN2 FEM1C FERMT3 FGFR3 FHIT FMO1 FOSB FOXD2 FOXK1 FOXO3 FRMD6 GATA2 GATA4 GATA6 GATM GLO1 GMDS GNG7 GPR137B GPX3 GSDME GSR GULP1 HADH HBP1 HECA HEG1 HERC6 HHAT HIC2 HNRNPLL HOXA11 HOXA2 HOXA3 HOXA5 HOXA7 HOXA9 HOXC4 HOXC6 HOXC8 HOXC9 HOXD10 HPCAL1 HSD17B2 HTR2B IDO1 IFT38 IGDCC4 IGF2 IPO9 IRAK3 IRS1 ISLR ITGB1 ITIH5 ITLN1 JMJD1C JPH1 KBTBD11 KCNIP1 KCNK3 KDM2A KIAA0513 KIF3B KLHDC3 KLHDC8A KRT7 L3MBTL3 LBR LEF1 LIMS1 LONRF1 LPCAT1 LPCAT2 LRMDA LRP11 LRRC8C MAD1L1 MAG MAP4K5 MATN2 MBP MEIS1 MEIS3 MLPH MMP3 MOB2 MRPL23 MSLN MTMR10 MXI1 MYO9B MYRF NBEA NDE1 NDRG1 NEDD9 NES NFASC NFIB NHSL3 NID1 NID2 NIPAL3 NLGN1 NME1-NME2 NOS3 NOTCH3 NPEPL1 NR5A1 NRXN3 NUDT3 NXN OLFML1 OR51E2 OSBPL5 OTULINL P2RX7 PACS1 PDE4C PDE5A PDE6B PDE9A PDGFC PGR PKP2 PLAAT3 PLAU PLCD3 PLD1 PLEKHH2 PLOD2 PLPP1 PPP2R3A PRDM1 PRDM8 PRKAG2 PRKAR1B PRKCE PRKCZ PRRT1 PRXL2A PSG9 PTEN PTH1R PTPN21 QPCT RAB11FIP1 RAB11FIP3 RAB8B RAC2 RALBP1 RASA3 RBM24 RBM47 RBMS1 RCOR2 REC8 REEP3 RFLNA RGS5 RHBDF2 RIMBP2 RIPK1 RND3 RNF144A RNF39 RPP25 RPS9 RRBP1 RSPO1 RYK S100A4 SALL1 SCAMP4 SCNN1A SCRN1 SEC61A1 SEL1L3 SEMA4F SEMA5A SEMA6D SEMA7A SEPTIN11 SEPTIN9 SERPINB6 SERTAD2 SERTAD4 SFRP4 SGIP1 SH2D4A SHB SIGLEC11 SIPA1 SIRPA SLC16A12 SLC16A5 SLC38A10 SMARCD3 SMIM3 SMOX SMPDL3A SNCAIP SNED1 SNRK SNX29 SOCS2 SOCS5 SORBS2 SOX13 SPON2 ST3GAL6 STK40 STOX2 STRA6 SYNC SYT11 TACC1 TBC1D16 TBX2 TBX3 TCF21 TCIRG1 TFAP2C TIMP2 TIPARP TIPE3 TJP2 TLNRD1 TMEM132B TMEM216 TMEM26 TNS3 TOMM34 TOP2B TPD52L1 TRAM2 TRERF1 TSPAN8 TSTD1 TTC33 TTYH3 TXNRD1 UPP1 USP38 VENTX VGLL4 VPS37B VWF WASF3 WASHC5 WDR20 WDR86 WFDC1 WIPF1 WNT5B XPO6 ZBTB38 ZBTB44 ZBTB46 ZC3HAV1 ZDHHC14 ZFPM1 ZFPM2 ZMIZ1 ZNF22 ZNF395 ZNF423 ZNF451
Column: pgen.1004158.s003.xlsx-ANOVA_genes-Supplemental_Table_1_ANOVA_matched_genes_and_their_associated_p-values

Genes (99): ACAD11 ADGRA3 AKAP10 ANGPT1 ANKRD10 AOX1 AP3S1 ARHGAP31 ARHGEF28 ARIH1 ARMH4 ASAP1 AVPI1 BCAT1 BEND6 BMPR1B BNIP3L C17orf67 C1GALT1 C4BPA CCDC85C CDA CDC45 CENPH CHCHD6 CHRNA9 CNTN4 COG1 COX19 DCUN1D3 DENND11 DLG5 DPYD EEFSEC ENKUR EPAS1 ETF1 FAM89A FAT1 GRK5 HDAC4 HIP1R HSD17B2 HTT IGFBP1 ITGB5 KCNMB4 KIF18A KRT23 LGR4 LONP2 MAMDC2 MAP7 MIGA1 MYBPH MYH10 NAV2 NBEA NPR3 NSF NUDT3 OSBPL10 PAG1 PARD3 PARP1 PDE3A PFKFB3 PITPNM2 PLXNC1 PRICKLE2 RALGPS2 RBM33 RHEB SBF2 SDC2 SIK3 SLX9 SMIM7 SORT1 SPICE1 STK3 TBC1D1 TBC1D4 TCEA3 TDP2 TEAD1 THRAP3 TNFAIP8 TNIP3 TNS1 TOP2B TSBP1 TTLL4 TVP23A UACA VTI1A VWA8 ZC2HC1B ZNF317
Column: pgen.1004158.s004.xlsx-EIUM_vs_EIUM-_CpGs-Unnamed_4
Caption: IVD treatment (Figure 2F, red; full lists of differentially methylated CpGs are provided in **Table S2**)  Differentially methylated CpGs identified from Infinium HumanMethylation450 beadchip. Tab 1. OSIS− vs EIUM−. Tab 2. EIUM+ vs EIUM−. Tab 3. OSIS+ vs OSIS−. Tab 4. OSIS− vs EIUM− CpGs matched to differentially expressed genes in same group. Tab 5. EIUM+ vs EIUM− CpGs matched to differentially expressed genes in same group. Tab 6. CpGs matched to genes identified by ANOVA interaction.(XLSX)  Click here for additional data file

Genes (1366): ABCA4 ABCA8 ABCA9 ABCC4 ABHD16A ABHD17B ABHD2 ABHD8 ABLIM1 ABTB1 ACBD3 ACSM3 ACSS2 ADAM15 ADAMTS1 ADAMTS5 ADAMTS6 ADAMTSL3 ADAP1 ADAR ADCY3 ADCY4 ADCY7 ADGRA2 ADGRG6 ADGRL1 ADGRL3 ADIPOR2 ADIRF ADK ADORA1 ADORA2B ADPRHL1 AFAP1L2 AFF1 AFF3 AGBL5 AGPS AHR AIG1 AIRE AK3 AK4 AKAP12 AKAP13 AKAP7 AKAP8 AKR1C2 AKR1C3 AKR1C4 AKR1D1 AKT1 ALDH1A2 ALDH4A1 ALPL AMHR2 AMPH ANGPT1 ANK2 ANKRD1 ANKRD6 ANO1 ANO4 ANO7 ANPEP ANTXR1 ANTXR2 ANXA3 ANXA8L1 AOPEP AOX1 AP3B1 APOA1 APOBEC3F APP APPL2 AQP11 ARFGEF1 ARHGAP12 ARHGAP22 ARHGAP24 ARHGAP25 ARHGAP44 ARHGEF16 ARHGEF17 ARHGEF28 ARHGEF3 ARHGEF37 ARHGEF4 ARHGEF5 ARID3A ARID3B ARID5B ARL15 ARMH3 ARNT2 ARRB1 ARSJ ASB3 ASCL2 ASH2L ASIC1 ASPH ASPSCR1 ASS1 ASTN1 ASTN2 ATF6B ATF7IP2 ATP1A1 ATP2B1 ATP6V0A1 ATP6V0A2 ATP6V0A4 ATP6V0E2 ATP6V1H ATXN1 AURKA B3GNT2 B4GALT5 BABAM2 BAZ2B BCAM BCAP29 BCAR1 BCAT2 BCL11A BCL2 BCL2L11 BDKRB2 BDNF BFSP1 BHMT2 BICRA BLVRA BLVRB BMP1 BMP2 BMP2K BNIP3 BPGM BRAT1 BRD2 BRPF3 BSDC1 BST1 BST2 BTAF1 BTG3 C1QTNF6 C1QTNF7 C1R C1RL C1orf54 C21orf58 C22orf15 C2orf69 C3orf52 C4BPB C6orf47 C8orf34 CABLES1 CACNA1C CACNA1G CACNB3 CADM1 CALHM6 CALN1 CAMK2B CAPSL CARD11 CARD9 CARMIL1 CARS2 CASP4 CASP6 CASZ1 CAV1 CAVIN2 CBLL1 CBX2 CBX6 CCDC117 CCDC14 CCDC8 CCDC85A CCL2 CCL26 CCNG2 CCNY CCT7 CD14 CD19 CD200 CD248 CD44 CD47 CD68 CD81 CD9 CDC42BPA CDC42EP5 CDC50A CDCA7L CDCP1 CDH3 CDK18 CDK19 CDK2AP1 CDKN1B CDO1 CDR2L CELF1 CELF2 CEMIP CEP135 CEP83 CEP85 CERK CERKL CES2 CFAP36 CFAP418 CFAP74 CFB CFH CGNL1 CHCHD6 CHD5 CHD6 CHIC2 CHL1 CHN2 CHPF CHRD CIB2 CITED4 CKMT2 CLCF1 CLDN11 CLIP2 CLMP CLTC CMBL CMIP CMKLR2 CMTM7 CNTN1 CNTN3 COCH COL13A1 COL14A1 COL3A1 COL4A1 COL4A2 COL5A1 COL6A3 COL7A1 COL8A1 COLEC11 COLGALT2 COQ8A COX14 CPA4 CPED1 CPS1 CPVL CPXM1 CPXM2 CRABP2 CRACDL CRCP CREB1 CREB3L2 CREG1 CRIP2 CROCC CRTAP CSAD CSK CSNK1E CSPG4 CSRNP2 CSTA CTBP2 CTDSP2 CTDSPL CTHRC1 CTIF CTNNAL1 CTSC CTSK CTSO CTSZ CUL4A CXCL12 CXXC5 CYB561 CYB5B CYB5R2 CYB5R3 CYFIP1 CYP11A1 CYP19A1 CYP1B1 CYP26B1 CYP2E1 CYP39A1 CYP4X1 CYSTM1 CYTH1 CYTL1 DAAM1 DAB2IP DACT2 DAG1 DAGLB DAPK1 DAPP1 DARS1 DBN1 DCAF4 DCHS1 DCLK1 DCTN1 DDHD2 DDIT4L DDR1 DDX10 DDX5 DENND1A DENND2A DENND2D DENND5A DHCR24 DHRS4 DIAPH3 DIO2 DIPK1A DKK3 DLC1 DLGAP1 DLL1 DMKN DNAH2 DNAJB12 DNAJB2 DNAJC10 DNAJC12 DNAJC13 DNAJC9 DOCK1 DOCK5 DOCK6 DOK6 DPF2 DPYD DRC11 DRC9 DSEL DSP DUSP10 E2F4 EBF4 ECI1 ECI2 ECM1 EDARADD EEF1G EEF2 EEF2K EFHD1 EFNB2 EFNB3 EFS EGFR EHBP1 EHD1 EHD3 EIF2AK2 EIF3M EIF4H ELAPOR1 ELL2 ELOC ELP3 EMILIN1 EML1 EML4 EMX2 ENAH ENC1 ENO1 ENOX1 ENPP6 EPB41L2 EPHB2 EPHB4 EPHX1 EPHX2 EPN2 ERAL1 ERICH5 ERMP1 ESD ESR1 ETS1 EVA1B EYA4 EZR F2R F2RL2 FAM107B FAM117B FAM120A FAM124A FAM135A FAM13A FAM177A1 FAM181B FAM20A FAM20B FAM234A FAM89A FANCC FAP FAR2 FARP1 FBLN1 FBLN2 FBLN5 FBP1 FBXL2 FBXO21 FBXO31 FCHSD2 FCMR FDFT1 FEM1C FERMT3 FGF18 FGF2 FGFR3 FGFRL1 FHIT FMO1 FNDC4 FNDC5 FOSB FOXD2 FOXK1 FOXO3 FRMD6 FXR1 FZD1 FZD4 G0S2 GALNT18 GALNT3 GALNT9 GAMT GAS1 GAS7 GATA2 GATA4 GATA6 GATD3 GATM GDPD1 GFOD1 GFPT1 GGH GJA1 GJC1 GJD3 GLIS2 GLO1 GLRB GLS GMDS GMPR GNA14 GNB5 GNE GNG11 GNG7 GPC1 GPC6 GPNMB GPR137B GPRC5C GPT2 GPX3 GPX4 GRAMD4 GRB10 GREM1 GRHPR GRK2 GSDME GSG1 GSR GSTO2 GULP1 H2BC12 H3-3B HABP4 HADH HAS2 HBP1 HEBP1 HECA HECW2 HEG1 HERC6 HGD HHAT HHIP HIC1 HIC2 HIF1A HIPK2 HK2 HKDC1 HLX HMCES HNRNPAB HNRNPLL HNRNPR HOXA10 HOXA11 HOXA2 HOXA3 HOXA5 HOXA6 HOXA7 HOXA9 HOXC4 HOXC8 HOXC9 HOXD10 HOXD11 HOXD9 HPCAL1 HSD11B1L HSD17B2 HSPA2 HSPB7 HSPB8 HTR2B HTRA1 ICAM1 ID3 IDO1 IFIT1B IFIT3 IFIT5 IFITM1 IFT38 IGDCC4 IGF2 IGFBP3 IGFBP6 IGFBP7 IGSF9 IKZF5 IL17D IL18 ILK INO80 INPP4B INPPL1 INTS9 IPO9 IRAK3 IRS1 IRX1 ISCU ISLR ISLR2 ISOC1 IST1 ITGA1 ITGA3 ITGAV ITGB1 ITIH3 ITIH5 ITLN1 ITLN2 ITPR1 ITSN1 JAG2 JAK1 JAZF1 JMJD1C JPH1 KAT6A KAT6B KBTBD11 KCNIP1 KCNJ4 KCNK2 KCNK3 KCNT2 KDM2A KIAA0513 KIF2A KIF3B KIF5C KIF6 KITLG KLF2 KLHDC3 KLHDC8A KLHL8 KRAS KRT18 KRT7 KRT80 KTI12 L3MBTL3 LAIR1 LAMA5 LAMC1 LAPTM4B LAYN LBR LCMT1 LDAF1 LEF1 LEPROT LFNG LGALS3BP LGMN LILRB1 LILRB3 LIMK2 LIMS1 LLPH LONRF1 LOXL3 LPCAT1 LPCAT2 LPGAT1 LRIG1 LRIG2 LRIG3 LRMDA LRP11 LRRC8A LRRC8C LRRFIP2 LRRN2 LSM4 LTC4S LUC7L3 LUM LUZP1 LXN LY6G5C LY96 LYSMD4 LYST MACO1 MACROH2A1 MACROH2A2 MAD1L1 MAG MALL MAN2A1 MANSC1 MAP2K1 MAP3K20 MAP3K5 MAP3K8 MAP4K5 MAP6 MAP7D1 MAPK8 MAPKAPK3 MAPRE3 MARCHF3 MARCKS MARF1 MARK3 MASP1 MAST4 MAT2B MATCAP2 MATN2 MAZ MBD6 MBP MBTPS1 MCAM MCMDC2 MCTP1 MCUB MDGA1 MDH2 MDK ME3 MED25 MED27 MED28 MED29 MEDAG MEIS1 MEIS3 METTL4 MEX3B MFAP2 MFAP4 MFN1 MGARP MGLL MGP MGST2 MIF4GD MIGA1 MINAR1 MINDY1 MKLN1 MLLT11 MLLT6 MLPH MME MMP11 MMP2 MMP3 MN1 MOB2 MOB3C MOB4 MOCOS MPC2 MPP2 MPPED2 MRAS MRM3 MRPL21 MRPL23 MRPL35 MRPS9 MRRF MSH3 MSLN MST1 MTARC2 MTMR10 MTRR MTURN MTUS1 MVP MX2 MXI1 MXRA8 MYC MYCBP2 MYLIP MYO18A MYO1B MYO6 MYO9B MYOF MYRF N4BP1 NBEA NDE1 NDRG1 NDUFS5 NEBL NECAB3 NEDD9 NEFH NES NETO2 NFASC NFIB NFKB1 NFKBIE NFXL1 NGF NHERF1 NHSL3 NIBAN1 NID1 NID2 NIPAL3 NLGN1 NLGN2 NME1-NME2 NNAT NOS3 NOTCH1 NOTCH3 NPEPL1 NPPB NPR2 NPTX1 NR1H3 NR5A1 NR5A2 NRP1 NRXN3 NSRP1 NUDT1 NUDT3 NXN NXPH2 OAF ODAD2 OLFML1 OLFML2A OLFML2B OR51E2 OSBP OSBPL1A OSBPL5 OSBPL8 OSR1 OTULINL P2RX7 PABPC1 PABPC4 PACS1 PAFAH2 PAK4 PALM PAMR1 PAN3 PAPPA PAQR7 PARP10 PARP14 PBRM1 PBX1 PBX2 PCDHGA2 PCED1B PCGF2 PCGF6 PCMTD2 PDE1A PDE4B PDE4C PDE5A PDE6B PDE7B PDE8B PDE9A PDGFC PDGFRA PDGFRB PDIA4 PDLIM3 PDLIM7 PDS5B PDSS2 PDZRN3 PEPD PGM1 PGR PHB1 PHC2 PHETA2 PHF13 PHIP PI4KB PIAS4 PIH1D1 PIK3R1 PIMREG PKDCC PKIG PKM PKP2 PLA2G12A PLA2G2A PLAAT1 PLAAT3 PLAU PLCB3 PLCD3 PLCG2 PLD1 PLEKHA5 PLEKHG1 PLEKHG4 PLEKHH2 PLOD2 PLPP1 PLPP7 PLPPR4 PLSCR4 PMAIP1 PNOC PNPO POFUT1 POLA2 POLR1G POLR2B POLR2I PON3 POPDC2 PPARG PPCS PPFIA4 PPFIBP2 PPP1R18 PPP2R3A PPP3CC PPP4R4 PRDM1 PRDM8 PRELID3A PRICKLE2 PRKAA1 PRKAG2 PRKAR1B PRKCE PRKCZ PRKD1 PRMT5 PRNP PROS1 PRR7 PRRT1 PRRT2 PRRX1 PRUNE2 PRXL2A PSD2 PSG3 PSG9 PTBP1 PTEN PTGER4 PTGIS PTH1R PTHLH PTK7 PTPN1 PTPN21 PTPN3 PTPRD PTPRG PTPRM PTPRO PUM1 PUS7 PXDN PXMP2 QPCT QPRT RAB11FIP1 RAB11FIP3 RAB12 RAB17 RAB3IL1 RAB8B RABGAP1 RABGGTB RAC2 RALBP1 RAP1GAP RARB RASA1 RASA3 RASD1 RASIP1 RASSF5 RAVER2 RBM24 RBM26 RBM38 RBM47 RBMS1 RCOR2 REC8 REEP3 RERG RFLNA RFTN2 RFX1 RGMB RGS5 RHBDD1 RHBDD2 RHBDF1 RHBDF2 RHOD RIMBP2 RIMKLB RIOK1 RIPK1 RIPPLY3 RITA1 RNASE1 RND3 RNF130 RNF141 RNF144A RNF144B RNF150 RNF182 RNF39 RO60 ROBO1 ROR1 RPA3 RPL13A RPL17 RPL32 RPP25 RPS2 RPS24 RPS6KA1 RPS9 RRAD RRBP1 RSBN1L RSPO1 RSPRY1 RTN3 RUNX1T1 RUVBL1 RYK S100A10 S100A4 S1PR3 SACK1H SACM1L SACS SAE1 SALL1 SAMD14 SAMD4A SAMD9 SAP30BP SATB1 SATB2 SBF2 SCAF11 SCAMP1 SCD5 SCG2 SCNN1A SCRN1 SCYL1 SDHAF3 SDSL SEC24D SEC61A1 SEL1L3 SELENOF SELENON SEMA3A SEMA4B SEMA4F SEMA5A SEMA6D SEMA7A SENP7 SEPTIN11 SEPTIN9 SERPINA3 SERPINB6 SERPINF1 SERTAD1 SERTAD2 SERTAD4 SETDB2 SETMAR SFRP4 SFXN4 SGCD SGIP1 SGMS1 SH2D4A SH3RF2 SH3RF3 SHANK3 SHB SHC2 SHF SHFL SHOC2 SHTN1 SIGLEC11 SIPA1 SIRPA SIRT5 SIX4 SKIDA1 SLA SLC12A8 SLC13A5 SLC16A12 SLC16A4 SLC16A5 SLC16A9 SLC22A4 SLC25A25 SLC25A3 SLC25A39 SLC25A51 SLC2A1 SLC2A12 SLC2A5 SLC35E2B SLC38A10 SLC38A9 SLC39A6 SLC39A7 SLC43A3 SLC44A3 SLC7A7 SLMAP SMAD4 SMAD6 SMAGP SMARCB1 SMARCD3 SMC5 SMG6 SMIM14 SMIM3 SMOX SMPDL3A SNAPC1 SNCAIP SNED1 SNRK SNX29 SNX4 SNX5 SNX8 SOBP SOCS2 SOCS5 SOD1 SORBS2 SOX13 SP3 SPACA6 SPATS2 SPON2 SPRR2F SPRR2G SRD5A1 SRGN SRPK2 SRSF2 SSBP2 SSBP4 ST3GAL1 ST3GAL4 ST3GAL6 ST7 STAG1 STAR STARD10 STARD13 STBD1 STEAP2 STEAP3 STK17A STK39 STK40 STN1 STOM STOX2 STRA6 STRADB STX11 SUCLG1 SURF4 SVBP SYBU SYNC SYNE2 SYNPO2L SYS1 SYT11 TACC1 TACC2 TAF12 TAF1B TAGLN2 TALDO1 TANC2 TAP2 TARS3 TBC1D16 TBC1D2 TBC1D32 TBCE TBX2 TBX3 TCEA3 TCF12 TCF21 TCIM TCIRG1 TEAD2 TEAD3 TENT4B TENT5A TES TFAP2C TFPI TGFBR2 TGFBRAP1 TGM2 THAP12 TIMM21 TIMP2 TIPARP TIPE3 TJP2 TLN2 TLNRD1 TLR6 TM4SF1 TMCO6 TMEM119 TMEM131L TMEM132B TMEM156 TMEM158 TMEM176A TMEM177 TMEM178A TMEM204 TMEM216 TMEM26 TMEM263 TMEM39B TMEM41A TMEM44 TMEM50A TMEM8B TMEM9 TMEM97 TMTC1 TMX3 TNFRSF11B TNFRSF19 TNFRSF1A TNFRSF1B TNFSF4 TNIK TNNT2 TNRC6A TNS3 TOB2 TOMM20 TOMM34 TOP2B TOR3A TP53I11 TPD52L1 TPST1 TRAM2 TRERF1 TRIM24 TRPV2 TSPAN14 TSPAN8 TSPAN9 TSPO TSTD1 TTC27 TTC33 TTYH3 TUBA1C TULP4 TUSC3 TWIST2 TXNRD1 U2SURP UBAP1 UBE2E1 UBE2E2 UBE2E3 UBTD2 UBXN10 UGGT1 UGGT2 UGP2 UPF2 UPK3B UPP1 URI1 USP13 USP38 USP46 USP49 UVSSA VAMP8 VASN VAT1L VCAM1 VCL VENTX VGLL4 VMP1 VPS37B VPS41 VSNL1 VWA5A VWF WASF3 WASHC5 WDR20 WDR86 WFDC1 WFDC10B WFS1 WIPF1 WIPI2 WNT2 WNT2B WNT5A WNT5B WWC1 WWC2 XAF1 XPO4 XPO6 YARS1 YBX3 ZBTB34 ZBTB38 ZBTB44 ZBTB46 ZBTB47 ZC3HAV1 ZDHHC14 ZDHHC17 ZDHHC7 ZFAND6 ZFPM1 ZFPM2 ZMIZ1 ZMYND11 ZMYND8 ZNF175 ZNF184 ZNF22 ZNF322 ZNF365 ZNF395 ZNF423 ZNF438 ZNF451 ZNF503 ZNF521 ZNF549 ZNF583 ZNF618 ZRANB2 ZSCAN31 ZYX
Column: pgen.1004158.s004.xlsx-OSIS-_vs_EIUM-_Matched_CpGs-Unnamed_4

Genes (59): ACAD11 ADD3 AGAP1 AKAP13 ANGPT1 ANGPT2 ANKRD10 ASAP1 AVPI1 BCAT1 BEND6 CCNY CD59 CMSS1 COL6A3 COX19 CUX1 DDAH1 DENND11 DLG5 FAM89A FANCI FAT1 FOXP1 GALNT18 HROB IGF2BP2 IGFBP1 ITGB5 KCNMB4 KITLG KRT23 LGR4 LONP2 MAMDC2 MAP7 MIGA1 NAV2 NBEA OSBPL10 PAG1 PALLD PPP2R1B PRICKLE2 RALGPS2 RASGRP2 RBM33 RNLS SEC14L1 SMIM7 SORT1 SYT15 TCEA3 TOP2B TTC23 TVP23A UACA ZC3HAV1 ZMAT3
Column: pgen.1004158.s004.xlsx-EIUM_vs_EIUM-_Matched_CpGs-Unnamed_4

Genes (17): ALDH1A2 CYP19A1 ESR1 ESR2 FOXO1 GATA2 GATA4 GATA6 HAND2 HOXC6 MMP11 NR5A1 PGR PRL TBP ZFPM1 ZFPM2
Column: pgen.1004158.s005.xlsx-primers-Supplemental_table_3_qPCR_Primers
Caption: Ambion (Life Technologies) using Lipofectamine RNAiMAX (Life Technologies). Individual siRNAs targeting GATA2 or GATA6 (**Table S3**)  Lists of reagents used. Tab 1. DNA oligo primers and probes used for qPCR and MSP. Tab 2. siRNA oligos used for transient transfection. Tab 3. Antibodies used for immunoblotting and immunofluorescence.(XLSX)  Click here for additional data file

Genes (7): ACTA2 ACTB GATA2 GATA4 GATA6 ZFPM1 ZFPM2
Column: pgen.1004158.s005.xlsx-antibodies-Supplemental_table_3_antibodies_used_for_immunoblotting_and_immunofluorescence

Paper: PMC3945170 (part 2 of 2)
